Paper: PMC6168143
Gene lists read by software from the paper's tables and supplementary files (Rummagene). Names were converted to human gene symbols, whatever the organism studied; row order is not kept.

Column: pone.0204658.s010.xlsx-Sheet1-Unnamed_2
Caption: **S10 Table**  Phosphopeptide sequences shared between Mertins et al. 2014 [34] study and this study's significantly changed sequences.(XLSX)  Click here for additional data file
Genes (357): KRT19, KDM1A, PSIP1, ZNF318, RERE, H1-5, RPL14, DIDO1, PLEKHA7, RAD9A, HSPA4, MAGED2, GBF1, LRCH1, ITPRID2, ZNF106, MPRIP, RPLP0, SNCG, EPB41L1, EPM2AIP1, CAP1, EIF2S2, TNS3, JPH2, DENND4C, TAX1BP1, MATR3, USP36, YEATS2, SPG21, ADAT1, USP6NL, ATXN1, BRAP, LAMTOR1, NDRG2, CCAR2, RRP1B, TFG, CIC, RUFY1, DKC1, RANBP2, ARFGEF3, TMEM192, MAP4K2, ECT2, ADAM9, MYBBP1A, SEC31A, EIF4EBP1, WWTR1, OSTM1, GLCCI1, CYBC1, TSPYL2, ARFGEF2, CRTC2, LARP1, ATG2B, TFIP11, CLDN12, SPECC1L, PCM1, PSMB7, DENND5B, WDR13, MAP7D1, EPB41L5, TJP1, IRF2BP2, ACIN1, GPSM2, ESYT2, LSM14A, SZRD1, NCOR2, IP6K1, KIF23, GOLGA1, UBE4B, LAS1L, SP1, KMT2D, NASP, BICDL2, HMGN1, DOP1B, MSTO1, HLCS, TBC1D10B, MTCL2, ATRX, PSMF1, PKP3, SYNPO2, SERBP1, SRRM2, PCIF1, ARHGEF35, RSRC2, PAGE4, TSPAN13, TACC1, KAT6A, HIRIP3, CUL9, UHRF2, IRF2BP1, RAPH1, KIAA1143, CTNND1, ZC3H18, ADD1, BNIPL, MYO5B, BCOR, REEP3, CETN2, DTNB, EHBP1L1, PUM2, RBL1, GIT2, RBM12B, RBBP6, BAZ2A, MVP, ARHGAP21, RPRD1A, HNRNPU, EXOC4, CEP43, PRRC2B, HNRNPUL2, THUMPD1, NME1, ADAT3, NAB2, EMD, NAA10, ARHGEF17, SUN2, ERICH1, PRPSAP1, DDX21, POLDIP3, SPIRE2, GRB7, DOCK6, ERBB3, CFL1, ARHGAP35, RBM15, RPL4, NFATC2IP, TBC1D5, TRIM24, HTATSF1, DCTN1, GOLGA3, TOP2A, SRRM1, ZSWIM8, NUP153, KDM1B, MDC1, FAM169A, IRS1, BNIP3L, PMS2, CLINT1, GAPVD1, H1-4, ERBIN, PNN, BAG6, GOLGB1, DSC2, ZMYND8, CGN, CCNY, SPAG9, LASP1, RANGAP1, KMT2A, ZFP36L1, MYOF, FKBP3, CAMSAP3, PROM2, CRTC3, NOLC1, REPS2, RAI14, ESYT1, FKBP15, SHANK2, OSBPL9, HERC1, CD2AP, CAMKK2, PLCB4, YBX1, ZC3H13, ESF1, PDHA1, ARFGAP1, CLK4, CBX1, PRRC2A, IWS1, PKN2, HMGA1, NOP56, DBN1, VPS4A, MYSM1, GSK3B, WDR24, BCL9L, PRR12, ZC3HC1, CPSF2, RBBP8NL, FOXK1, CDK12, SMARCA1, TJP3, RPRD2, INPP5J, TCOF1, PRKAB1, NIPBL, PAICS, PPIP5K2, ANAPC4, SLTM, ZC3H14, MTRES1, TMCC1, SMG7, PABIR1, FBXO4, ZRANB2, GTF3C2, METTL3, EP400, PRKAB2, ZC3H7B, TOR1AIP1, MISP, RAB11FIP1, ZFC3H1, CCZ1B, SEC62, REPS1, GPS1, NFRKB, ZBTB21, MSL2, ARHGAP1, ZNF148, CNOT12, SQSTM1, CHD9, SIPA1L1, UCHL3, GRIPAP1, VPS8, TRPS1, ACBD6, KCNK2, HDAC2, SACK1H, DCAF6, ARAF, GPR137C, SASH1, PLEC, ARHGEF11, MED14, NDRG1, EVL, EPS15L1, PPFIA1, DDX55, PFKFB2, COPE, MAP3K3, TJP2, NCAPG, DLG5, TP53BP1, PPP4R3A, U2AF2, CSNK1D, PDLIM2, MED1, MYH14, PRPF40B, RPL22L1, PROSER2, CEP170, OSBPL11, NUCKS1, RCOR3, TAF12, SYNRG, MIDEAS, OTUD4, RBM5, MAPT, NEDD4, LMO7, MIGA2, BCAS3, BAZ1B, MGA, PHC3, FDX1, HEATR5B, FNBP1L, SP110, GIT1, SLC39A7, CDK3, TOP2B, CASZ1, EIF4B, THRAP3, HDGF, PKP4, AKT1, WNK1, PACSIN3, GRAMD2B, EIF4EBP2, ETV6, YTHDC1, RBM20, SCAF1, RRP8, MICAL3, RALGAPB, AHNAK, PRRC2C, MACO1, NAPA, AMFR, CCDC86, MCM2, ILRUN, RREB1, CLMN, APC

Column: pone.0204658.s001.xlsx-Sheet1-Supplemental_Table_S1_Characteristics_of_patients
Caption: **S1 Table**  Patient characteristics and standard biomarker expression status of the 23-cases used in the study.(XLSX)  Click here for additional data file
Genes (13): C9, SUPT20H, C2, TBL1XR1, C3, C7, C6, BBS9, PLAC8, NUCLEOLIN, C4A, C12orf57, C5
